Paper: PMC9780312
Source: Rummagene, which extracts columns of genes from supplementary tables. Genes are given as human symbols even where the study used another organism, and not in the table's order.

Column: 41398_2022_Article_2281.nxml--Gene_Locus
Caption: SNPs at four of the 10 tested loci (HLA-DRB1 rs9**2**)  Interactions between 10 SNPs (MAF > 5%) and continuous CRP levels on AD risk using the Cox proportional hazards regression model in UKBBMain Effect of SNPaHR (95%CI)CR1HLA-DRB1CD2APEPHA1CLUSPI1MS4A6AADAM10ABCA7CD33
Genes (10): ABCA7 ADAM10 CD2AP CD33 CLU CR1 EPHA1 HLA-DRB1 MS4A6A SPI1
